Paper: PMC6028240
Source: Rummagene, which extracts columns of genes from supplementary tables. Genes are given as human symbols even where the study used another organism, and not in the table's order.

Column: NIHMS933364-supplement-Sup_Table_5.xlsx-SupplementaryTableS7_csv-Gene
Caption: significantly higher TMB and response rates (Fig. 1f,g; Extended Data Fig. 1k,l; Supplementary Tables S4,**S5**)
Genes (225): MUTYH MCL1 JAK1 SMAD2 LYN IKBKE CCND1 SOX10 PTEN FANCA MSH6 CCND3 TSC1 TNFRSF14 NOTCH3 BCOR PRKCI MTOR NBN FGF4 ATR TSC2 TET2 ROS1 PDCD1LG2 FOXP1 CUL3 PTPRD MYCL LRP1B MET PRSS8 GNAS KDM6A FGFR3 IGF2R PAX5 BAP1 MSH2 NKX2-1 FANCI MDM2 EZH2 TBX3 GATA3 SLIT2 BRCA1 TNKS PTCH2 FANCC EMSY TP53 RAD51 ERBB3 HGF CDKN2B TOP2A FGFR2 CRKL SETD2 RAD50 AXIN1 BCORL1 CDKN2A FGF14 PRKN CDC73 PIK3R1 KIT EPHA7 IRS2 TRRAP SOX9 CDKN1B RB1 FRS2 PALB2 CREBBP MYCN ACVR1B FANCD2 PBRM1 ARAF SRC KRAS EPHA3 NOTCH1 ATRX SDHA FGFR1 PIK3CG CTCF ERBB2 AKT2 AMER1 SMAD3 APC ATM BRIP1 HRAS BRD4 ERBB4 SMARCA4 TERT KMT2C NTRK1 SPTA1 KDM5C PIK3CB NOTCH4 LZTR1 RAD51C CHD4 MDM4 CDK4 MEN1 EGFR MAGI2 RICTOR CHEK2 FAT1 KAT6A EPHB1 SPEN TOP1 CCND2 RPA1 ZNF703 GATA1 NOTCH2 CDK8 SOX2 GRIN2A KEAP1 ARID1A AURKA PIK3R2 SF3B1 AKT3 MAP3K13 JAK2 BACH1 HNF1A CDH2 CYLD MST1R MITF PMS2 ASXL1 ARFRP1 FGF6 CEBPA GATA6 MAP2K4 PIK3CA EPHA6 AKT1 NCOR1 ZNF217 KDR PIK3C2B MYC ARID2 VEGFA RNF43 CHD2 MAP3K1 FGF19 ADGRA2 FBXW7 NRAS STAG2 KEL STK11 CCNE1 POLE RAF1 FLT3 FGF23 FAS BARD1 CD274 DAXX BRCA2 CDH1 GATA4 KDM5A FGF3 BCL2L1 SMAD4 NUP93 GATA2 FGF10 MPL NF2 DICER1 RBM10 WT1 BCL2L2 PDGFRA NTRK3 CASP8 RPTOR JUN PTPN11 EP300 NFE2L2 BRAF RUNX1 FLCN ERRFI1 CDK6 NF1 PARP4 STAT4 INPP4B GNA13 AXL REL IGF1 NFKBIA CTNNB1 FUBP1 LRP6 DNMT3A

Column: NIHMS933364-supplement-Sup_Table_9.xlsx-Sheet1-Gene
Genes (878): FGR CD247 CCNE2 CDKL1 STING1 CDC25B ANXA2 GAS7 NR3C2 IL2RB CCL2 FMOD FXYD4 CSF1R TLE2 DEPDC1 FREM2 CENPE TNFRSF1B MICB FZD2 MT1A FCN1 HUWE1 GOPC SPMIP8 CRISPLD2 STAT4 MAPRE2 TGFBR3 AK1 HLA-DMB CORO1C TSPOAP1 PACSIN1 SCUBE2 DUOX2 IL33 RALGPS1 AURKA VIM PMEPA1 RASL12 SLC30A2 OXGR1 PLCE1 SERPINE2 MPZL2 CDCA8 TYROBP MYADM PJA1 CPVL SLC1A3 TUBG2 CLEC4A CKAP2L PRNP JAG1 S100A8 BCKDHB FOXRED2 FADS1 HEBP1 CD7 PIGB KIF15 CHEK1 MCUB ZC3H12B SLC24A1 TBX3 LY6D LDB2 RTN1 BCAT2 ENTPD3 SH3GL2 RUNX3 SELL TMPRSS2 RPS2 COL17A1 FBLN5 PCDHAC1 ZNF823 RAP1GAP ANKRD50 S100A9 POLE2 IRS1 MT2A ELMO1 CENPO BABAM2 INPP4A GATA3 P2RY13 MSH6 KCNG1 DSE KRT5 S100A16 CENPF SNAP91 CEP55 SLC29A3 ATP8B4 CKS1B TLR6 A2M ZMYND15 PWWP2B TPX2 SLC25A19 NLE1 EBF1 NDC80 HAS3 ASB6 GGT6 ARHGEF4 BBS2 OLFML3 SMARCA2 CIP2A INPP5D NKG7 CCNDBP1 CD6 HNMT FAT2 DKK3 IFITM1 HPSE HOXD12 UPK2 PAQR8 PLEK AIM2 SELENOM TOP2A TESK2 LYL1 CLDN1 CYP2J2 EXO1 PTPRO STAB1 NR2F1 SARM1 ADAP2 SIRPA C1S MTHFD2 MEF2C PVALB RAD51AP1 MMP25 ARL14 TRIB2 LYPD6 HACL2 TFCP2L1 TANK VASN NOTCH1 RHPN2 SPIRE2 MOXD1 UBE2Q2 ANXA1 EIF4B CXCL1 GDPD2 ZNF320 PTCHD1 TUBG1 FNBP1 DEPDC1B RFC4 KIAA1958 S100A2 SERPING1 HOXD1 CD4 MYLK AP1S2 TBX2 RACGAP1 HCK SUSD3 CCL4L2 RAB3IL1 LEAP2 SNCG GMPR2 GSTO1 RFC3 GZMB GOLGA1 SH3PXD2A RNF128 RPL10A TMEM45A PLA2G4C ECM2 ACSBG1 EMP3 SCNN1B AP1G2 S100A10 GRK5 COL1A2 CDK5R1 LNX1 PRC1 NEDD4L SLC9A2 RPL3 ANPEP ZMYND19 SPARCL1 ABCA3 TRAK1 CTLA4 LILRA5 TTK ANLN TBC1D9 TMEM97 MT1G PECAM1 FGL2 AEBP1 SMAD6 LDHB ZFP3 ATP1A4 SPATA7 GPX2 PLCD3 DGKA LRIG1 KCNK1 ELL2 ADORA2B GLT8D2 ZNF706 CTSE CCND2 HLA-DPA1 PPFIBP2 STIL POLA2 FEN1 IL32 OIP5 CYP4F22 AOAH LMBRD1 SUOX AURKB CASK MAP7 BAZ2B CD48 PDLIM3 CD74 PHF19 GCOM1 ITGAX GNLY LY86 TIMP2 SLPI ALOX5AP BLM PM20D1 ABI3BP SMOC2 LONRF2 DOCK1 SGO1 MMP2 TAGLN MAGI1 GPD1L SPINK1 PSD2 EVI2A LAPTM5 MFNG MBD5 FAM53B DUOX1 CAMSAP1 COL3A1 BTBD16 TK1 SULF2 BIN1 FBP1 LRRC32 BCAP29 DOCK10 ARRB1 DUOXA2 GCHFR ATP1B3 S1PR4 CCL8 RHOJ LRP10 C1R ACSM3 EEF2 FAM20C TPSAB1 PDE7B NUP214 ACOX1 PYGL WARS1 PLAU INCENP ID3 SEMA4B PLXDC2 H2AZ1 TBXAS1 ZFHX3 CENPN KIF18A WNT5A MS4A7 KIFC1 CENPK ACTG2 S100A3 C1QTNF6 IFT140 ATF7IP2 RNF145 GPR68 PLA2G2F C1QC EVI2B VSIG2 PIMREG TRIM45 BCL3 CD44 MCC FAM78B LAMB3 MFGE8 PLA2G7 CCNG2 PACRG KIF2C CERK CDC20 PTTG1 CHAF1A SERPINB3 SLC44A4 NISCH NINJ2 POLQ SACK1A C1QTNF1 DGAT2 GDPD3 GIMAP8 RPL13A TXK IFITM2 NUF2 LPAR1 CDC25A SLC16A3 YWHAH TNFRSF6B COL5A2 ETS2 RARRES2 PDPN NT5E PAQR7 APOBEC3B RAPGEFL1 SOCS1 MCM10 PLK4 SACK1D ARHGAP15 FUT9 SSH3 IGBP1 SLC1A4 SLC14A1 BNC1 NEK2 MMEL1 MTMR4 POPDC1 ZNF627 TSPO CX3CR1 ADIPOR1 BHMT NUP155 CRAT SGPL1 FAM174B TNS4 FAM3B RASSF2 VGLL1 NUSAP1 GATA2 OVGP1 GBP5 IL1RAP RGS1 CLIC4 DONSON DEGS1 ITGB6 ANXA6 LMCD1 PLEK2 PLSCR4 GIMAP6 MNS1 ITFG1 LARGE1 PGM5 CD9 CYFIP2 GOLT1A PTTG2 ASPM GLIPR2 SLC7A7 CLIP3 ENTPD7 TMC7 RSPH3 ITGB2 NCK1 CASP1 CEMIP2 ANXA5 TTLL3 SNAI2 TMEM131L CDH11 SLC16A10 ZEB2 ATAD2 ACP6 KCTD1 FRMD6 GINS2 RAB15 GAS6 CDH3 RPS23 NADSYN1 NNMT LPCAT1 IFITM3 RABGAP1 POGK IFI30 LCP1 TTR DHRS3 CBX2 GLIPR1 TIMELESS MARK1 IRF8 VRK1 DSN1 LUM TAC3 CDCA5 DDR2 ASF1B ITM2A FAAH INA TCF4 WAS CTSK TNFSF13B FCRLB CDKN2A FIG4 TTF1 ITGAM EMX2 AIF1 SLIT3 CCDC24 SLFN11 RAB11FIP4 SERPINB5 IGLL1 SIGLEC10 UHRF1 ZNF792 ZWINT L3MBTL3 DDX31 TUFT1 CAPNS2 TSKU DDX42 WNT10A RMI1 IGF2BP2 CIRBP MMP1 COL6A3 LAT2 CDC7 NSUN6 RPL4 GMFG TMEM50B RASL11B KNTC1 CCNB2 SPP1 TSHZ2 MESP1 EMILIN1 CXXC1 ANXA10 CENPA MMD PRRT2 EPB41L5 PPP1R3C ASTN2 PHF2 FCGR2A NOP53 CCNG1 KIF20A COQ7 BMP3 SH3KBP1 PARVG MAF CCNA2 HAVCR2 CDK6 GOLGA2 TSPAN4 LPXN CCDC77 MCM2 GJB2 BPHL HLA-DRA LILRB2 PALLD CHN2 TMEM163 CD14 SRGN HMGCS2 ETFA IFI16 MMP10 PODN POLD1 F2RL1 PRR11 TACC3 FSCN1 PTK6 DVL2 CDCA3 SECISBP2 IFNA14 HOPX VIPR1 PTPN7 IL7 FMO5 ALAS1 OLFML1 SLA HTR7 RIPOR2 TJP2 PDGFRB DAPK1 CAVIN1 BIRC5 GPSM2 RNASEH2A HAPLN3 LHFPL6 KRTAP5-2 RRM2 ISCU ACOXL SDC1 CSF3R HCST NFIB PDGFRA BCAS1 EIF2A MGAT1 TSPAN1 CYBB BAMBI KIF20B DELE1 PKHD1 RECK SEMA5A CDCA7 WIPF1 TOP2B CDH23 NT5DC1 DDAH1 SLC15A3 MS4A6A MAD2L1 IDH1 GIMAP7 MMP12 UBE2T GPR65 CENPM PCDH18 CYP4F8 ANXA8 PDE4B ST3GAL4 NCAPG PIK3CD CXCL13 ZNF10 LST1 DAPL1 CDT1 CRABP2 KIF5C SLC44A3 NUP85 ATP8B1 UGT1A1 DOCK2 PCBD1 ABI3 CLCA4 EFEMP1 BATF3 TCN1 CEP164 SPOCD1 CAB39L LOXL1 ASCC2 ACOT11 IFFO1 DIAPH3 CD38 KIAA1191 FARP1 ANTXR2 GLG1 HLA-DQA1 CASP4 ETNK2 COX7A1 ZNF443 GCLM ERCC6L S100P SYTL1 SST ENTPD1 IGFBP6 CACNA1H CABLES1 SUFU HMGB2 EPB41L4B IL18R1 DCTD SULT2A1 KIF4A RFTN1 SLC2A9 RAB11A RXRA TRIM7 ZNF608 RHEB DTL RGS2 ATP6V0E2 PMPCA RNASE6 PYCR1 ITGA6 PHLDB2 BMP7 CD300A PRIM1 GYPC CDC25C ARHGAP9 INSIG1 TROAP KCNF1 DNAJA4 KIF23 GIMAP1 RPS4X JAZF1 BTK PPP1R12B TMEM176A MAP4K1 TNFSF12 CDR2L RGL1 DHRS2 COL15A1 HABP4 AKR1B10 SNX31 NXN SPC25 TMEM176B GIMAP5 SLC5A6 TOX3 CLCA2 CASQ1 KRT6A DOCK11 GIMAP4 SH2B3 ABCA10 SYT17 NFX1 B2M MCM6 RALBP1 ICA1 LY96 KIF14 SPON1 MFAP4 FABP6 DPYSL2 IFI27 CFH MYO1G MCTP1 NCAPG2 C1QB UBE2C LIPG PLEKHO1 CDK2 ST3GAL5 PLCL2 TMPRSS4 TMC4 DCN CYB5A RARRES1 PTGDS CHAF1B PTGS1 E2F2 CSTF2 UPK1A TXNRD1 GARNL3 CAPN5 SCNN1G SERPINF1 DNA2 SPRED1 CA4 SOX15 ACTA2 MT1X CALD1 JAM3 CD53 PSCA BBS1 ARHGAP22 COL8A1 TRIP13 VCAM1 TESC MAPT PRF1 SLC23A2 AXL PPARG CNGA1 COL4A5 RABL2B CYBRD1 HLA-DRB3 KCNMB1 MSX2 SPI1 LYPLA1 SYT11 ARHGAP10 PLCH2 TPM2 FGD1 SPDEF CRTAC1 OR13A1 BTF3 HERC5 C7 NPC1 SASH3 FOXM1 SGO2 TSPYL1 STAT6 MSN FN3KRP FYB1 MCM3 SLC9A4 ST6GAL1 ZNF28 HMMR LRRC3 NHERF4 HMOX1 SLCO2B1 CD93 TMEM119 IRAK3 KANK1 NUCB2 SLC2A3 GRHL3 ABCD3 BUB1 SERTAD4 CDKN3 UPK3A PHGDH SFN AMT CCNE1 IRX3 CYP4F12 KCTD12 ECT2 DIRAS2
